Source: Rummagene, which extracts columns of genes from supplementary tables. Genes are given as human symbols even where the study used another organism, and not in the table's order.

Genes (215): ABCE1 ABCF3 ACTA2 ADAR AGBL5 AIM2 AIMP1 ANKRD17 AP1S1 APOBEC3C APOBEC3D APOBEC3F APOBEC3G APOBEC3H ARF1 ATG7 AZU1 BAD BANF1 BATF3 BCL2 BCL2L1 BCL2L11 BECN1 BIRC2 BIRC3 BNIP3L BST2 C1QBP CARD9 CCL4 CCL5 CCT5 CD40 CDK6 CFL1 CLU CNOT7 CRCP CXCL9 CXCR4 DDIT4 DDX1 DDX17 DDX21 DDX3X DDX41 DDX60 DHX36 DHX58 DHX9 DNAJC3 DTX3L EEF1G EIF2AK2 EIF2AK4 ELMOD2 ENO1 EXOC1 EXOSC4 EXOSC5 FADD FAM111A FGR FLNA FOSL1 FOXP3 GATA3 GBF1 GBP1 GBP3 GPAM GPATCH3 GTF2F1 HERC5 HMGA1 HNRNPUL1 HSPB1 IFI16 IFI27 IFI44 IFI44L IFI6 IFIT1 IFIT5 IFITM1 IFITM2 IFITM3 IFNAR1 IFNAR2 IFNG IFNGR1 IFNGR2 IFNLR1 IKBKB IKBKE IKBKG IL10RB IL12B IL12RB1 IL15 IL1B IL23A IL27 IL2RA ILF3 IRAK3 IRF1 IRF2 IRF3 IRF5 IRF7 IRF9 ISG15 ISG20 ITCH IVNS1ABP LGALS8 LGALS9 LILRB1 LSM14A LYST MAP3K14 MAVS MICA MICB MUL1 MX1 MX2 NLRP3 NLRX1 NPC2 NT5C3A OAS2 OASL ODC1 PARP9 PCBP2 PIM2 PLSCR1 PMAIP1 PML POLR3A POLR3C POLR3D POLR3E POLR3F POLR3H POLR3K PPM1B PQBP1 PRF1 PRKRA PSMA2 PTPRC PUM1 PYCARD RELA RIGI RIOK3 RNASE2 RNASE6 RNF125 RNF216 RNF26 RPS15A RRP1B RSAD2 RTP4 SAMHD1 SEC14L1 SERINC3 SERINC5 SETD2 SIN3A SKP2 SLFN11 SPON2 SRC STAT1 STAT2 STING1 STMN1 TARBP2 TBK1 TICAM1 TKFC TLR7 TLR8 TLR9 TNF TNFAIP3 TNFSF4 TPT1 TRAF3 TRAF3IP2 TREX1 TRIM11 TRIM22 TRIM25 TRIM34 TRIM38 TRIM5 TRIM56 TSPAN32 UNC13D URI1 XCL1 YJU2B ZC3H12A ZC3HAV1 ZCCHC3 ZMPSTE24 ZMYND11 ZNF175
Column: PEDI-23-703-s001.docx-2-SYMBOL
Caption: cohort with nine case–control pairs and a confirmation cohort with 25 case–control pairs (Table **S1**)  TABLE S1Attributes of study subjects in the confirmation cohort. TABLE S2:Monocyte fraction purity in the confirmation cohort. The monocyte fraction was separated using magnetic separation and the purity was analyzed with a simple panel where CD3+ T cells, CD19+ B cells and CD14+ monocytes were detected with flow cytometry. The monocyte fraction contained on average <5% T and B cell contamination.Supplementary Table 1: Lists of genes from the statistically significantly upregulated gene sets in the gene set enrichment analysis. A) “response to virus” in pilot cohort, B) “response to virus” in monocytes of main cohort, C) “defense response to virus” in pilot cohort, D) “defense response to virus” in monocytes of main cohort, E) “response to type I interferon” in pilot cohort, F) “response to type I interferon” in monocytes of main cohort. The tables contain the name of the gene, rank in original gene list, test values of rank metric score and running enrichment score (running ES) and information whether the gene contributes to the enrichment result of the gene set (core enrichment)  Click here for additional data file

Genes (240): ABCE1 ABCF3 ACTA2 ADAR ADARB1 AGBL5 AIM2 AIMP1 ANKRD17 AP1S1 APOBEC3C APOBEC3D APOBEC3F APOBEC3G ARF1 ATG7 AZU1 BAD BANF1 BATF3 BCL2 BCL2L1 BCL2L11 BCL3 BECN1 BIRC2 BIRC3 BNIP3L BST2 C1QBP CARD9 CCL19 CCL4 CCL5 CCL8 CCT5 CD40 CDK6 CFL1 CGAS CHUK CLU CNOT7 CRCP CREBZF CXCL10 CXCL9 CXCR4 DDIT4 DDX1 DDX17 DDX21 DDX3X DDX41 DDX60 DHX36 DHX58 DHX9 DNAJC3 DTX3L EEF1G EIF2AK2 EIF2AK4 ELMOD2 ENO1 ERCC6 EXOC1 EXOSC4 EXOSC5 F2RL1 FADD FAM111A FGR FLNA FMR1 FOSL1 GATA3 GBF1 GBP1 GBP3 GPATCH3 GSDME GTF2F1 HERC5 HMGA1 HNRNPUL1 HSPB1 HYAL2 HYAL3 IFI16 IFI27 IFI44 IFI44L IFI6 IFIH1 IFIT1 IFIT2 IFIT3 IFIT5 IFITM1 IFITM2 IFITM3 IFNAR1 IFNAR2 IFNGR1 IFNGR2 IKBKB IKBKE IKBKG IL10RB IL12RB1 IL15 IL1B IL23A IL27 IL6 ILF3 IRAK3 IRF1 IRF2 IRF3 IRF5 IRF7 IRF9 ISG15 ISG20 ITCH IVNS1ABP LCN2 LGALS8 LGALS9 LILRB1 LSM14A LYST MAP3K14 MAPK14 MAVS MICA MICB MUL1 MX1 MX2 NCBP3 NLRC5 NLRP3 NLRX1 NOP53 NPC2 NPLOC4 NT5C3A OAS2 OAS3 OASL ODC1 PARP9 PCBP2 PDE12 PIM2 PLSCR1 PMAIP1 PML POLR3A POLR3B POLR3C POLR3D POLR3E POLR3F POLR3H POLR3K PPM1B PQBP1 PRF1 PRKRA PSMA2 PTPRC PUM1 PUM2 PYCARD RELA RIGI RIOK3 RNASE2 RNASE6 RNASEL RNF125 RNF216 RNF26 RPS15A RRP1B RSAD2 RTP4 SAMHD1 SEC14L1 SELENOK SERINC3 SERINC5 SETD2 SIN3A SKP2 SLFN11 SPON2 SRC STAT1 STAT2 STING1 STMN1 TARBP2 TBK1 TICAM1 TKFC TLR7 TLR8 TLR9 TNF TNFAIP3 TNFSF4 TPT1 TRAF3 TRAF3IP2 TREX1 TRIM11 TRIM22 TRIM25 TRIM34 TRIM38 TRIM44 TRIM5 TRIM56 TSPAN32 UFD1 UNC13D UNC93B1 URI1 XPR1 YJU2B ZC3H12A ZC3HAV1 ZCCHC3 ZMPSTE24 ZMYND11
Column: PEDI-23-703-s001.docx-3-SYMBOL

Genes (162): ABCE1 ABCF3 ADAR AGBL5 AIM2 AIMP1 ANKRD17 APOBEC3C APOBEC3D APOBEC3F APOBEC3G APOBEC3H ATG7 AZU1 BCL2 BECN1 BIRC2 BIRC3 BNIP3L BST2 C1QBP CARD9 CD40 CNOT7 CRCP CXCL9 DDIT4 DDX1 DDX17 DDX21 DDX41 DDX60 DHX36 DHX58 DHX9 DNAJC3 DTX3L EIF2AK2 EIF2AK4 ELMOD2 EXOC1 EXOSC4 EXOSC5 FADD FAM111A FLNA GBP1 GBP3 GPAM GPATCH3 HERC5 IFI16 IFI27 IFI44L IFI6 IFIT1 IFIT5 IFITM1 IFITM2 IFITM3 IFNAR2 IFNG IFNLR1 IL10RB IL12B IL12RB1 IL15 IL1B IL23A IL27 IL2RA ILF3 IRF1 IRF2 IRF3 IRF5 IRF7 IRF9 ISG15 ISG20 ITCH LILRB1 LSM14A LYST MAP3K14 MAVS MICA MICB MUL1 MX1 MX2 NLRP3 NLRX1 NT5C3A OAS2 OASL PARP9 PCBP2 PLSCR1 PMAIP1 PML POLR3A POLR3C POLR3D POLR3E POLR3F POLR3H POLR3K PPM1B PQBP1 PRF1 PTPRC PUM1 PYCARD RELA RIGI RIOK3 RNASE2 RNASE6 RNF125 RNF216 RNF26 RSAD2 RTP4 SAMHD1 SEC14L1 SERINC3 SERINC5 SETD2 SIN3A SKP2 SLFN11 SPON2 STAT1 STAT2 STING1 TARBP2 TBK1 TICAM1 TKFC TLR7 TLR8 TLR9 TNFAIP3 TRAF3 TRAF3IP2 TREX1 TRIM11 TRIM22 TRIM25 TRIM34 TRIM38 TRIM5 TRIM56 TSPAN32 UNC13D ZC3H12A ZC3HAV1 ZCCHC3 ZMPSTE24 ZMYND11 ZNF175
Column: PEDI-23-703-s001.docx-4-SYMBOL

Genes (178): ABCE1 ABCF3 ADAR ADARB1 AGBL5 AIM2 AIMP1 ANKRD17 APOBEC3C APOBEC3D APOBEC3F APOBEC3G ATG7 AZU1 BCL2 BECN1 BIRC2 BIRC3 BNIP3L BST2 C1QBP CARD9 CD40 CGAS CNOT7 CRCP CXCL10 CXCL9 DDIT4 DDX1 DDX17 DDX21 DDX41 DDX60 DHX36 DHX58 DHX9 DNAJC3 DTX3L EIF2AK2 EIF2AK4 ELMOD2 ERCC6 EXOC1 EXOSC4 EXOSC5 F2RL1 FADD FAM111A FLNA GBP1 GBP3 GPATCH3 HERC5 HYAL2 IFI16 IFI27 IFI44L IFI6 IFIH1 IFIT1 IFIT2 IFIT3 IFIT5 IFITM1 IFITM2 IFITM3 IFNAR2 IL10RB IL12RB1 IL15 IL1B IL23A IL27 IL6 ILF3 IRF1 IRF2 IRF3 IRF5 IRF7 IRF9 ISG15 ISG20 ITCH LILRB1 LSM14A LYST MAP3K14 MAVS MICA MICB MUL1 MX1 MX2 NCBP3 NLRC5 NLRP3 NLRX1 NOP53 NPLOC4 NT5C3A OAS2 OAS3 OASL PARP9 PCBP2 PDE12 PLSCR1 PMAIP1 PML POLR3A POLR3B POLR3C POLR3D POLR3E POLR3F POLR3H POLR3K PPM1B PQBP1 PRF1 PTPRC PUM1 PUM2 PYCARD RELA RIGI RIOK3 RNASE2 RNASE6 RNASEL RNF125 RNF216 RNF26 RSAD2 RTP4 SAMHD1 SEC14L1 SELENOK SERINC3 SERINC5 SETD2 SIN3A SKP2 SLFN11 SPON2 STAT1 STAT2 STING1 TARBP2 TBK1 TICAM1 TKFC TLR7 TLR8 TLR9 TNFAIP3 TRAF3 TRAF3IP2 TREX1 TRIM11 TRIM22 TRIM25 TRIM34 TRIM38 TRIM44 TRIM5 TRIM56 TSPAN32 UFD1 UNC13D UNC93B1 ZC3H12A ZC3HAV1 ZCCHC3 ZMPSTE24 ZMYND11
Column: PEDI-23-703-s001.docx-5-SYMBOL

Genes (64): ABCE1 ADAR BST2 CDC37 CNOT7 EGR1 FADD GBP2 HLA-A HLA-B HLA-C HLA-E HLA-F HSP90AB1 IFI27 IFI35 IFI6 IFIT1 IFITM1 IFITM2 IFITM3 IFNAR1 IFNAR2 IKBKE IP6K2 IRF1 IRF2 IRF3 IRF4 IRF5 IRF7 IRF8 IRF9 ISG15 ISG20 JAK1 LSM14A MAVS MUL1 MX1 MX2 MYD88 OAS2 OASL PSMB8 PTPN1 PTPN11 PTPN2 PTPN6 RSAD2 SAMHD1 SETD2 SHMT2 SP100 STAT1 STAT2 TBK1 TREX1 TRIM56 TYK2 UBE2K USP18 XAF1 ZBP1
Column: PEDI-23-703-s001.docx-6-SYMBOL

Genes (71): ABCE1 ADAR BST2 CACTIN CDC37 CNOT7 EGR1 FADD GBP2 HLA-A HLA-B HLA-C HLA-E HLA-F HSP90AB1 IFI27 IFI35 IFI6 IFIT1 IFIT2 IFIT3 IFITM1 IFITM2 IFITM3 IFNAR1 IFNAR2 IKBKE IP6K2 IRAK1 IRF1 IRF2 IRF3 IRF4 IRF5 IRF7 IRF8 IRF9 ISG15 ISG20 JAK1 LSM14A MAVS MUL1 MX1 MX2 MYD88 NLRC5 OAS2 OAS3 OASL PSMB8 PTPN1 PTPN11 PTPN2 PTPN6 RNASEL RSAD2 SAMHD1 SETD2 SHMT2 SP100 STAT1 STAT2 TBK1 TREX1 TRIM56 TYK2 UBE2K USP18 XAF1 ZBP1
Column: PEDI-23-703-s001.docx-7-SYMBOL

Paper: PMC9545759
